Paper: PMC5352324
Gene lists read by software from the paper's tables and supplementary files (Rummagene). Names were converted to human gene symbols, whatever the organism studied; row order is not kept.

Column: oncotarget-08-7328.nxml--GENE_MUTATION_VARIANTS
Caption: As depicted in Table **3**  Concordance of mutation variants according to primary/secondary tumor site or histological componentVHL1PTENMETRB1JAK3
Genes (6): MET EGFR FGFR3 JAK3 TP53 VHL

Column: oncotarget-08-7328.nxml--Unnamed_13
Caption: As depicted in Table **3**  Concordance of mutation variants according to primary/secondary tumor site or histological componentVHL1PTENMETRB1JAK3
Genes (5): MET VHL RB1 JAK3 CDKN2A

Column: oncotarget-08-7328.nxml--Genes
Caption: As depicted in Table **3**  Concordance of mutation variants according to primary/secondary tumor site or histological componentVHL1PTENMETRB1JAK3
Genes (10): VHL TP53 CDKN2A APC EGFR MET PTEN RB1 FGFR3 ERBB4

Column: oncotarget-08-7328.nxml--Unnamed_3
Caption: As depicted in Table **3**  Concordance of mutation variants according to primary/secondary tumor site or histological componentVHL1PTENMETRB1JAK3
Genes (5): VHL JAK3 PTEN MET RB1
